Paper: PMC7493823
Gene lists read by software from the paper's tables and supplementary files (Rummagene). Names were converted to human gene symbols, whatever the organism studied; row order is not kept.

Column: nihms-1626803.nxml--Gene
Caption: CLL/SLL. Cytogenetic and molecular studies were performed and are described below (Figure 1 and **Table 1**)  Comparison of genetic alterations and Variant Allele Frequencies (VAF) between the CD5+ CLL/SLL and CD10+ High Grade B-Cell LymphomaMutationsSF3B1TP53UBR5CIITAERGKMT2DKDM5CCopy number alterationsSETDB2ALOX12BRB1MYCOther chromosomal level alterationsIGH/MYC
Genes (11): SETDB2, KMT2D, RB1, MYC, KDM5C, TP53, ALOX12B, SF3B1, ERG, UBR5, CIITA
